Paper: PMC10172343 (part 1 of 2)
Source: Rummagene, which extracts columns of genes from supplementary tables. Genes are given as human symbols even where the study used another organism, and not in the table's order.

Column: 42003_2023_4841_MOESM5_ESM.xlsx-TableS1_swap-gene_id
Caption: IL-7 and IL-15 (HSP-cultured CD4+ T cells) after stimulation via the TCR at day 1**2**  Supplementary Data 2
Genes (358): GPR82 PIK3AP1 LZTFL1 RAB32 ZFHX3 CD300C SLC16A3 TOGARAM2 ZNF844 TCIRG1 GOLGA8M LDLRAD3 TMCC3 RNASE3 RIN3 COL9A2 TNS3 KIT GOLGA8Q TOX2 SPRY1 TRIO CIMIP2B CDK5R1 ZNF677 AKAP5 MMP14 RCBTB2 KLRC2 PLXDC2 RHOBTB3 LYN COL4A4 PLXNA4 OSBPL5 SLC49A3 ZBTB16 MACC1 ANKRD50 ATP8B4 SGK1 PTGDR CCR1 RXRA WNT11 DHRS3 SPRED2 SHISA2 SCARF1 ATOH8 CYTH3 SRC DRAXIN CTSW MB PPP1R9A FUCA2 GOLGA8O TLE1 THBS1 ZBTB10 TLR2 PREX1 BTG2 CDH2 ARSD ITGAM MYO1D DOK3 IKZF2 CSF2RB C3 PLCB1 GABARAPL1 KLRC1 NR4A2 PRKD3 TXK IRAK2 ZCCHC24 CD244 GPR34 DLGAP4 CDH17 AHR OPHN1 VCAN SPRED1 CRISPLD1 MATK KRT81 PAWR SLC43A2 SRGAP3 TIAM1 ARHGAP9 RNASE2 RNF130 PTGER3 MGAT3 TNFSF14 UNC93B1 EGR3 RGS18 CLNK CST3 PRF1 TLR4 PLCH2 FNDC3B SCPEP1 FES PALD1 KRT86 PDGFD ITGAD N4BP3 KIFC3 GPR84 SEMA7A HDAC9 IL1R1 AKR1C3 KCNQ5 BCL2L2 IL18R1 XCL2 MAFF KLRF2 IL23R PSTPIP2 LONRF3 IRAK3 KIR2DL3 LATS2 IL4I1 FCER1G IL18RAP SYNGR3 VAV3 ADGRG3 GAS7 PIP5K1C HIP1 ZFP36L1 DST CD63 LAT2 ARHGAP31 SCRN1 CAPG RHOC ADAMTS1 FEZ1 NLRP2 LIM2 IL2RB NEIL1 SCML1 ITGAX FCGR3B CTNND1 CXCL8 CDCP1 ARK2C KIR2DL4 DAPK2 CRTAM SPRY2 MLC1 CCNJL SKAP2 RORC PRG2 TBX2 ERMP1 HAVCR2 KIR3DL1 ACKR2 GEM GNPTAB APBB2 LRRC75B SLA CTBP2 RUSC2 CEBPB AHDC1 ENTREP1 KIR2DS4 SPTSSB LRP12 CEBPD NCR3 PLCG2 MTCL1 TNFRSF18 CXXC5 IL17RE CEP170B CYRIA UBXN10 IRF5 RGS3 CLEC12A TBXAS1 KIAA0930 SBF2 TBX21 JAG2 SIGLEC7 SLC1A3 B3GALT5 ELOVL6 RIPK2 TMEM163 GZMK TIE1 TGM2 DENND3 ENPP1 HOXB3 ADGRL2 TNFSF11 DOCK5 CLC TENT5A TCF4 PON2 HOPX CAPN12 SPECC1 TEC SEMA3A SUOX CRACR2B UACA PLD1 PLEK GOLIM4 MATN2 LACC1 APOL4 ATP10A TSPAN13 IL33R NCAM1 CFH FUCA1 SLCO4C1 HIPK2 LDB2 UBASH3B FAM3C FGD4 SYK DLL1 ABCA2 SH2D1B SORT1 ACVR1B RAB3D ETV4 SLFN12 NECTIN2 STARD9 SLC4A10 CLEC2B TYROBP CNR2 NCR1 NKG7 CD160 JUP KIR3DL2 LINGO4 SLC4A4 TRAM2 JAZF1 ADAM12 CD300A MPZL2 ZNRF3 ZNF516 LHFPL2 MAML3 AFAP1L2 LMTK1 F2RL3 GSN CYP1A1 SLC44A1 FASLG FCGR3A B3GNT7 KIR2DL1 CD276 B4GALT6 SRPX KLRF1 SERPINE2 TNFSF4 DPF3 KLRD1 CMC1 MAP3K8 CDKN2B KLRC3 RHOBTB2 AFAP1L1 GOLGA8N ZNF469 CRIM1 CACFD1 ZNF683 ABCB1 SEPTIN11 CA13 NCKAP1 PLXNC1 FGR RGS9 RASSF8 LIMK1 TOX GFOD1 TST TAGAP SH3TC1 IGF2BP2 IRF8 APOBR NRIP1 NCR2 GOLGA8R FBXO2 ATP10D SPRY4 PRAM1 ALDOC TMIGD2 ADAM28 PLCH1 IL18 CLIP2 XCL1 EPX LST1 PLK2 CA2 SLC37A1 IGF2R ALDH1A3 NCR3LG1 KLRB1 PRG3 PRR5L NLRP3

Column: 42003_2023_4841_MOESM5_ESM.xlsx-TableS1_swap-SYMBOL
Caption: IL-7 and IL-15 (HSP-cultured CD4+ T cells) after stimulation via the TCR at day 1**2**  Supplementary Data 2
Genes (332): FUCA1 ERMP1 CYRIA CTBP2 KLRC2 MLC1 PLCH2 DRAXIN ZFHX3 CYTH3 CTSW LATS2 AKR1C3 SEMA7A DAPK2 SRC RIN3 CA2 SEPTIN11 KRT86 TCF4 SYK AKAP5 LRRC75B RNASE2 SLC16A3 FBXO2 TNFSF14 TBXAS1 VAV3 TOGARAM2 KIR3DL1 SLC49A3 CFH SIGLEC5 CDH17 ACVR1B DLGAP4 CD276 SEMA3A EGR3 FGR LIM2 ADAMTS1 TYROBP GOLIM4 AFAP1L1 LDLRAD3 TBX21 TNFSF4 SCRN1 STARD9 KCNQ5 PLCH1 OPHN1 JAZF1 SH3TC1 GOLGA8O IL17RE DENND3 TMCC3 DOK3 NEIL1 APBB2 KIR2DL4 RHOC KLRC1 VCAN MTCL1 SCARF1 PTGDR GOLGA8Q PRR5L ATP10D CLC PALD1 HDAC9 SPRY4 RNASE3 SH2D1B SGK1 ITGAD ATP10A ENTREP1 ZNF683 SCPEP1 IL4I1 HOXB3 JUP SHISA2 FEZ1 IL33R MATN2 RASSF8 FCER1G CEBPB KLRF1 MPZL2 PAWR SLCO4C1 AHDC1 KLRB1 CMC1 ELOVL6 IL18R1 HIPK2 TIAM1 JAG2 SUOX IGF2BP2 IRAK2 CRTAM KIAA0930 ETV4 RORC ADGRL2 UACA IL2RB TSPAN13 TNFRSF18 TLR2 RGS3 CIMIP2B ARHGAP31 XCL1 CSF2RB NECTIN2 COL4A4 IGF2R CXCL8 TXK FGD4 SPECC1 SBF2 RXRA GABARAPL1 TCIRG1 DHRS3 HIP1 DST CA13 RGS18 TEC NR4A2 SORT1 ARSD CLNK NLRP2 FCGR3A FAM3C LONRF3 HOPX PLEK TIE1 ZBTB10 PPP1R9A PRF1 CST3 LIMK1 ATP8B4 B3GNT7 LZTFL1 PDGFD LAT2 SLC43A2 ZNF677 GEM ADAM12 OSBPL5 SLC1A3 THBS1 NCKAP1 EPX CTNND1 ARK2C LST1 C3 GPR84 PLXDC2 LACC1 NCR3 KIR2DS4 TMEM163 CDCP1 CD300A CDK5R1 ENPP1 LYN NRIP1 PLCB1 SPRED2 GOLGA8R CLIP2 NCAM1 AFAP1L2 LRP12 CD244 CNR2 PLXNC1 TMIGD2 GOLGA8M CRACR2B PRKD3 ARHGAP9 LINGO4 KLRD1 IKZF2 ALDOC PLCG2 ZNF516 SPRY2 MACC1 APOL4 XCL2 NCR3LG1 FES CAPN12 IL1R1 SRGAP3 NLRP3 ITGAM MGAT3 PLD1 ADGRG3 SKAP2 ABCB1 SCML1 CEP170B ZNRF3 SIGLEC7 CD160 ZNF469 ABCA2 TOX2 PIK3AP1 NKG7 CRISPLD1 TNFSF11 GAS7 ALDH1A3 TLE1 PSTPIP2 CDKN2B COL9A2 RUSC2 ITGAX MB SLC4A4 APOBR CAPG RIPK2 TRIO SLC37A1 TNS3 KIR2DL3 CCR1 RNF130 CRIM1 KRT81 CD63 GZMK AHR B4GALT6 TST KIR2DL1 CDH2 MYO1D LHFPL2 TLR4 GFOD1 ZNF844 MAFF ANKRD50 DOCK5 ATOH8 PON2 RGS9 SPRED1 CHN2 TOX ZBTB16 RCBTB2 FUCA2 TENT5A KLRF2 IL18RAP CACFD1 CCNJL CYP1A1 ZFP36L1 UBXN10 RHOBTB2 N4BP3 CD300C KIR3DL2 SLC4A10 CLEC2B SLA LDB2 SLFN12 PRG3 MATK TBX2 PREX1 FCGR3B CXXC5 WNT11 RAB3D PLXNA4 PRAM1 MAP3K8 RAB32 GNPTAB IRAK3 SPTSSB TRAM2 B3GALT5 HAVCR2 PRG2 SLC44A1 ADAM28 UBASH3B SRPX LMTK1 RHOBTB3 GSN DPF3 IL23R PIP5K1C UNC93B1 DLL1 KIT

Column: 42003_2023_4841_MOESM8_ESM.xlsx-TableS4_new-gene_id
Caption: HSP vs TCR, or in HSP + TCR vs TCR + TCR (FDR < **5**)  Supplementary Data 5
Genes (55): CD244 CDCP1 UACA ABCB1 FCGR3A IL18R1 CD63 KLRC2 TLR2 CD276 DPF3 ITGAX FCGR3B KLRD1 ANKRD50 BCL2L2 KLRB1 NCR3 CD300C KIT CRTAM TLR4 TNFSF4 NECTIN2 IL18RAP KIR2DL1 KIR2DL3 KIR2DL4 SH3TC1 CCR1 ZNRF3 RNF130 SLFN12 SPRED1 ITGAM LONRF3 TNFSF11 CDH2 NCR2 IL2RB IL1R1 LMTK1 KIR3DL1 KIR2DS4 KLRC1 CSF2RB CLEC12A NCAM1 ARK2C TNFRSF18 CD300A PLXNC1 SIGLEC7 PPP1R9A NCR1

Column: 42003_2023_4841_MOESM8_ESM.xlsx-TableS4_new-SYMBOL
Caption: HSP vs TCR, or in HSP + TCR vs TCR + TCR (FDR < **5**)  Supplementary Data 5
Genes (52): TNFSF4 SPRED1 CDCP1 PPP1R9A LMTK1 SIGLEC7 FCGR3B ARK2C TLR4 LONRF3 TLR2 IL18RAP ZNRF3 FCGR3A SLFN12 CD276 TNFSF11 SIGLEC5 DPF3 IL2RB KIR2DL3 CD244 KLRC1 CD300C KIR2DS4 PLXNC1 TNFRSF18 NECTIN2 ITGAX KIR2DL4 KLRC2 CD63 CDH2 KLRD1 NCR3 CSF2RB CCR1 SH3TC1 KIR3DL1 KIR2DL1 CRTAM ABCB1 CD300A IL1R1 KIT UACA KLRB1 IL18R1 ANKRD50 NCAM1 RNF130 ITGAM

Column: 42003_2023_4841_MOESM6_ESM.xlsx-TableS2-Esembl_gene_ID; 42003_2023_4841_MOESM6_ESM.xlsx-TableS2-SYMBOL
Caption: (B; HSP + TCR) or not stimulated (A; HSP), and cultures with IL-2 after anti-CD**3**  Supplementary Data 3
Genes (10): HAVCR2 KIR3DL1 CST3 SPRY2 IGF2BP2 THBS1 GSN CD63 CXCL8 CNR2

Column: 42003_2023_4841_MOESM7_ESM.xlsx-Gene_Family-HGNC_ID
Caption: or in HSP + TCR vs TCR + TCR (FDR < 5%, Supplementary Data **4**)  Supplementary Data 4
Genes (1465): AGAP3 ANKRD36B RC3H2 MR1 FUT3 BTN3A1 MARF1 SH3GLB1 CD84 ZNF419 TRIM2 HSPB6 RNF217 FPGT-TNNI3K PHACTR3 TMEM132C GPANK1 IL5RA TNFSF13 CSF2RA ACBD6 TTC34 ASB1 RNF40 SYVN1 NCOR1 ZC3H7A PPP1R10 TRIM49C ANKRD16 KDR TTC24 APOBEC4 SAXO4 TTC29 TRIM17 CDC16 ASB12 LNX1 FANCL SAMHD1 APOBEC3F RNF123 FEM1B MRC2 MYO1D KIFBP RNF150 SLC12A2 TTC6 ASAP2 ITGB2 CD47 SLC44A1 SIAH1 RNF138 XIAP TTC23 HEATR1 RNF41 CD33 CTR9 CD7 CLEC12A STUB1 RNF24 RNF181 RNFT2 MSL2 GRM5 ANKRD18A IFIT1 TRIM22 SAMD11 MPHOSPH10 PHC2 PPP1R15A IL17RA KLRB1 PAF1 GYPC PHC1 ANKHD1 TRIM31 NOC2L MYCBP2 SLAMF6 BCL2L2 RNF215 TRIM10 ABCB1 PHF21A BCL2 OBI1 CD36 DDX31 CD40LG TNFRSF10B ANKRD31 P2RX5 DTX3L LNX2 ANKRD52 PPP1R16B BBS1 AIRE ANKRD27 ASAP1 ASB15 CD37 PHF14 MSR1 ANKRD61 RGPD6 CTLA4 TTC28 CHD5 RB1CC1 FLT3 GPATCH2 ILK CDH5 CD34 SON LY9 SCML1 CHCHD6 ING2 NEURL3 BIRC2 DAPK1 RNF125 PLAUR SNCAIP LONRF2 SPAG1 MYO1G TNFSF13B PHF24 SHANK2 DPF2 BRD8 PHF13 TRIM5 SLAMF1 CDKN2D BIRC3 ADAM10 PPFIBP2 VPS8 ICAM4 CDKN2C L3MBTL1 PTK2B RPS4Y1 CHD3 RESF1 TRIM72 CBLB INPPL1 ANKS4B PHF2 RNF168 CD5 TTC16 ITGA4 ANKLE2 LAIR1 RAD18 TLR1 TRIM51 MEX3D ANKRD34B JADE2 TTC39A HELZ TTC33 ANKRD26 PDZRN4 KNL1 CTSH CD1E EPHB1 ERAP1 TRAPPC12 SCML4 EPHA2 RNF121 ANAPC7 PPP1R1A ANKUB1 KIF24 POTEH KIR2DL3 BBS9 TTC9 CLIP3 EPCAM MARCHF3 TNKS TNFRSF12A CD14 MIB2 DTX1 PPP5C ORC5 ASPG KMT2A TRIM64B CCNB1IP1 NSD2 CCR5 VPS11 NSMCE1 RNF146 SIGLEC6 SAMD13 ANKRD30A ANKRD65 KIR2DL1 ANKRD50 ANKRD13C EIF2S2 RNF13 TRIM28 PCDH7 TRIM77 SLAMF8 FKBPL ANKRD13D SHANK3 PTK2 TRIM26 ICAM3 CD59 PPP1R2 MIB1 RANBP2 RNF122 ENG RNF135 RNF212B STIM2 RNF126 FCGR3B TRIM45 TRIM71 TRIM54 BST1 APC FGFR1 DDR1 PRNP RGPD3 ZCCHC14 PLXNC1 AGAP1 SDC2 MPHOSPH8 MYLIP NUDT12 SELP SPRED1 SLC4A1 CNKSR2 ANK2 APOBEC3H BSG NRARP BBS4 SCAF11 ITGAV CNBP TEK CD9 BAZ2B TTC4 LILRB5 SPOCD1 LMTK2 RNF128 IL7R PCGF1 GYPA BCAT2 ZCCHC9 BRAP SAMD10 FKBP4 RNF216 CHFR ESPN TRIM73 TTC39C TRIM8 LILRB4 RPGRIP1L ANKDD1B LONRF1 TRIM34 MST1R RNF6 MARCHF9 PPP1R12A CD69 RNF38 ANKRD7 ASB9 KIR2DS4 PECAM1 KDM2A PI4K2B TTC7A NOTCH2 PHF8 SLC9A1 SGMS1 PML PPP1R14C IKZF1 IL10RB TRIM41 IL21R CD200 SOWAHB CR2 FGFR2 KMT2E PPP1R13L ITGB1 MLLT6 ANKRD6 SIGLEC1 PSMD10 KIR2DS2 TTC12 ASB4 CENPM TOPORS RTF1 GRXCR1 KIR2DL5A PCDH11X RBX1 LY75 CNOT10 RNF130 ARAP1 GP5 TLR6 PPFIA3 PFKM CD86 USH1G TNFRSF14 IBTK AGAP2 SARM1 RGPD4 CD1C TNFSF4 CEACAM8 ANKRD60 TRPV6 PPP1R9A DPF3 LILRA6 DPF1 RFPL1 BCORL1 ITGAM ANKRD66 IFT27 TRA2B RGPD5 YLPM1 RNF183 KRIT1 ANKRD62 ASB13 PCGF5 TRIM51G IL1R1 TRIM49D2 ING5 CASKIN2 PHF3 GYPB CDH1 TNFRSF8 RNF144B MTF2 LMTK1 TRIM40 TRIM42 TRPV2 NEK2 TRAF3 ENPP3 CLEC4C UTY POTEC IFITM1 EPHB3 TRIM64 TNFSF11 ANK1 TSPAN7 TRIML1 IGSF8 PCGF6 LAIR2 PROCR FEM1A ANKRD37 ANKRD20A1 PPP1R3F PPP1R21 TRIM9 LILRA3 RNF175 PHIP RFPL2 KIR2DL4 CLEC7A CLEC4M GEMIN4 WNK1 SIGLEC5 UPF1 L1CAM KIDINS220 AMFR TNFRSF21 TRIM69 ITGAX RNF112 IFIT1B ADGRE2 STIP1 TRIM49 TTC9B DZANK1 RNF227 IFIT5 KIR3DL2 CXCR4 DCST1 ARFGEF3 TNFSF10 IL2RG RNF113A TNFRSF10C TRIM3 ASAP3 SMARCB1 ANAPC11 TRAF6 LILRA5 ANKEF1 ANKRD42 CSF2RB CXCR1 TRPA1 SP110 TRPC4AP MUL1 PDCD1 SPZ1 PPP1R42 NCAM1 GIT1 FANK1 SIRPG HMHB1 ITGA2B FCGR2B ITGAE BARD1 ING1 VCAM1 TMEM132D TRPC4 RRP1B STAU1 TTC19 SACS SLFN11 AURKA CBLC SELPLG ANKS6 IFNGR1 SWAP70 PDZRN3 ANKFY1 SIRPA ICOSLG MEFV MARCHF2 TRAF4 SLFN12 PHF20L1 RNASEL TTC13 KLC4 PEX10 LILRA2 TRIM38 RGPD2 AQR ENTPD1 GTF3C3 NOTCH4 ITGAL TAF1L ANKRD30B CLEC9A KAZN INVS IL2RB RNF208 ASB8 BTLA PRCP RNF10 SH3TC2 URI1 ANKRD49 ALK CHD4 PJA1 MAP3K1 UGT2B17 FCER2 DZIP3 PCGF3 IFT70B SIAH2 IGF2R CD151 ABCG2 GABPB1 TTC7B NSD1 ANKRD40 TRAIP RFPL4AL1 ASB2 FCRL3 ANKS1A MARCHF4 SEMA4D POTEM FASLG FKBP5 MRC1 CLPB LZTFL1 FZD4 NECTIN1 TMEM225 CD2 PSG1 RNF19B RNF144A BBS5 ANKLE1 THY1 ASH2L PHRF1 JADE3 NFXL1 CDH2 KANK2 PPFIA2 ITPR1 RNF169 PTPRJ RNF186 MLLT10 SLF1 SEMA7A TNFRSF9 RFWD3 CD177 ACE ANKRD30BL ANKS3 RNF26 SASH1 POTEA GPSM1 CDCP1 ICAM1 CD70 TFRC ITGB4 SLFN13 TTC8 RCHY1 TRPV4 SIGLEC9 SKIC8 TRAF2 BST2 PPP1R12C PJA2 EPHB4 POTED KMT2C IFITM5 RFFL L3MBTL4 ASZ1 ANKMY2 WWC1 SAMD4A CDC73 PPP1R35 BBS12 CENPE UHRF2 CD80 EPHA5 RING1 SLFN14 TRIM43B RNF220 MARCHF6 PHF19 FZD10 ANPEP MID2 ASB10 RNF34 MAPT ODAD4 ATP1B3 ANKRD17 ELFN1 KIT PHF12 RNF7 LILRB2 TNFRSF1B BICC1 BIRC7 TRIM43 VPREB1 SGTB ART4 TRIM39 SLAMF7 TNFRSF11A ANKRD53 TRAF7 RNF11 PI16 NSD3 APOBEC3G FGFR3 SH2D4A ZNRF1 CECR2 ANKRD55 TNFSF8 CLCN7 IL6R MARCHF8 ZMYND11 MELTF IGLL1 PPP1R1B TLR8 SPN ARAP3 CHCHD3 ZGRF1 ACAP3 CD3G CD207 BRD9 SEC23IP TRIM49D1 CEACAM1 SP140 KLRC2 ING3 AGAP4 PPP1R37 TLR10 HDAC6 CEP290 APOBEC2 TREM1 AICDA ADGRE5 KDM7A KMT2B PYGO2 ASH1L CD96 KIR2DS1 CBL EP300 RNF20 TRIM48 CNST IFIT3 TRIM4 TRIM35 ANKRD36C NEFL TAF3 TRIM13 CD320 TRIM68 PPP1R27 CASKIN1 RNF133 ARHGAP45 SLC7A5 CD83 CD48 KIR3DL1 ANKRD22 NHLRC1 EHMT1 F3 KCNK10 BRPF3 MID1 ANKMY1 VDR CD55 RNF19A ICOS OGT BRCA1 AXIN1 MARCHF7 PPFIBP1 ITGA3 ASB16 CD24 POTEI TNFSF14 RNF103 CFAP46 SH3RF2 FCAR CD19 RNFT1 TRIM6 TRIM15 AHCYL1 EPHB2 PEX5 PDGFRA PPP1R15B BCL2L1 KAT2B CBLL2 NONO TANC1 LMTK3 CD244 ZNRF2 RIPK4 ZSWIM2 ARL6 SAMD9L C5AR1 CXCR5 IL12RB1 SRP72 FZD9 KLRK1 NEURL1 PPP1R3A VPS41 PYGO1 CD8A RFPL4A ING4 JADE1 MARCHF5 PHC3 SGTA BBS7 RNF212 MYO16 SLFN12L PPP1R12B AKAP9 RNF145 CLEC10A CR1 CXCR2 TRIM61 ITGAD NFKB2 TRIM59 RNF113B TRIM52 TRIM46 MKS1 CD81 PARD3 SAMSN1 MDM2 FIS1 APOBEC1 UHRF1 RNF2 MPL CD1B DDX3Y FCRL5 IFIT2 IGHMBP2 KIR2DL2 MCM7 ANKRD29 ZC3H7B NGFR PPID PPP1R3E CFAP70 UACA L3MBTL3 KLRC1 ZNFX1 ALCAM TLR9 FER FCGR2C TTC22 MOV10L1 GPR12 WDTC1 FCGR2A CD1D RPAP3 RNF111 SH3RF1 ASB11 TMTC1 IFT56 RGPD8 RNF25 TP53BP2 TAF1 CD99 TMTC2 TRIM14 CD27 EPHA1 MARCHF10 GRM1 CEACAM3 RNF185 CGRRF1 NCR3 DNAAF4 ANKRD63 CCR1 TONSL PTPRC SAMD8 RIMBP2 ANKRD46 IL10RA CD101 EPHA10 CD79A TNFRSF10A MEX3C KAT6B TRIM44 TRIP10 ELFN2 MGRN1 NCF2 TMSB4Y CD6 IL18R1 SP140L SFI1 NUP133 PHF21B PPP1R3G RNF166 EPHA3 SAMD7 PHF7 ANKRD33B TRIM23 INTS12 CD46 CD28 RNF157 PKN3 TNFRSF17 GP1BA CNOT4 CTTNBP2 TRIM55 POTEE CXCR6 ANKK1 RC3H1 WDPCP DDHD2 LAMP3 PHF20 PPP1R7 CCR7 AURKB SOWAHC RNF151 DPP4 KLRD1 TRPV1 KIR3DL3 SKIC3 MARCHF1 CSF1R MKRN1 NECTIN2 CAMSAP3 SLC7A14 OPN3 PLCL1 CD274 NECTIN3 TLR4 SOWAHA AKAP1 FGFR4 AGAP5 SFPQ CXCR3 IL3RA GLS CD247 EPHB6 ST13 TRPC5 EPHA4 PPP1R3B UBN1 RYR1 CD3E APOBEC3A_B POTEG ABTB1 PROM1 CCR8 TSKS EMC2 IFITM2 KIR2DS5 TRIM67 ERBB2 RLIM CMYA5 UNKL TLR3 HECTD1 RBM26 MKI67 COP1 EVI2B TTC39B BPTF PPP1R11 RPL5 BMPR1B MAP1B TTC21A CCR4 UBOX5 TTC9C ANKRD44 PPP1R3D RNF31 SASH3 SCMH1 ELL MKKS CD82 KDM5A ASB7 TTC36 KLC1 RNF43 CLIP4 STIM1 KDM6A LTN1 ABTB3 AKAP13 RNF5 ACAP2 RNF213 IL4R ANKIB1 TMTC4 ITGA1 LAG3 BRWD1 PPFIA4 MDM4 ANK3 ANKRD34A CD226 RNF148 ACAP1 FEM1C G2E3 TRANK1 RNF139 CCR3 INSR EPHA8 ANKRD35 DTX3 RNF14 NFKBID PTGFRN ITPR3 CCR2 RNF170 CD68 TNKS2 CDCA2 CD180 RHD IFITM10 TRIM63 CD79B NFKB1 BRD1 DNA2 CD4 TRIM62 ANKRD23 CDC27 BCL2A1 RFXANK CD52 MNAT1 ASB5 BAZ2A PDCD11 RNF114 FAS DNAJC3 NCR2 CD8B KIF18A TOR3A DGKD SP100 BMPR1A RAPSN ATAD2 ADAM17 CD109 CBLL1 LILRB1 PHF6 LEPR SLC19A1 CSF3R TTC1 SFMBT2 CD53 CD3D RNF39 TNFRSF4 USP9Y TNS1 HYDIN ANKRD13A RSF1 IFITM3 TNFRSF18 POTEF RNF225 TYMP RNF152 TRPV3 NAA16 TTC21B DPH1 TMTC3 SAMD9 EPHA7 KAT6A GIT2 DGKI BCAM RFPL3 GLS2 TTC38 HELZ2 CD22 SDCCAG8 PPP1R8 PLA2G6 PPFIA1 ANKRD36 RNF222 PPP1R16A SDC1 RGPD1 ITGA6 TRIM16 JAG1 BRWD3 CD300E ANKRD54 LILRA4 ANKZF1 BAZ1B GABPB2 NFX1 LILRB3 SAMD1 PPP1R36 GPSM2 NFKBIE SLFN5 MTPN BMI1 ZDHHC17 RNF187 SH3TC1 FUT4 TRIM36 FCGR1A CRTAM SELE SAMD4B FCRL2 BRD7 DLG2 KDM5B KLC3 TRIM58 RHAG BANK1 TRIM74 CSMD1 ANKDD1A BBIP1 NT5E CD72 PPP1R18 TTC3 JAM2 ESPNL TNFRSF10D ZFTRAF1 PUM3 SOWAHD IL9R PBRM1 ANKRA2 FCRL1 IL18RAP PEX5L KMT2D PHF1 TNFRSF13C SELL ANKRD9 SHPRH CD160 GGT1 BBS10 NRP1 RNF149 FCGR3A CD164 ADAM8 ARAP2 ANKRD33 PPP1R14D CD300C DNAI7 AGAP6 CCDC8 SNX21 CD2BP2 RNF32 CDC23 POTEB PPP1R1C RNF224 HMMR CSRNP2 RAI14 SLFNL1 IL6ST DNAJC7 FCAMR SRSF10 CD1A LEO1 TRIM32 ANKRD28 SIGLEC7 TRIM27 ANKRD34C ANKRD12 NOM1 CD248 HACE1 TRIM60 ITGA2 SIRPB1 EHMT2 CDC25C ART1 KDM2B ASB18 CD302 TRIM65 ANKAR CD276 RNF115 SYTL2 TTC32 WDSUB1 RNF8 RNF182 FARP1 KCNA6 BAZ1A LRSAM1 RNF141 CD40 TANC2 ANKRD24 MUC1 ACKR1 TRIM66 ANKRD13B TSC2 PTGDR2 TRIM33 CLEC4A FKBP8 CD58 RNF17 DGKH ASB6 CD300A NOTCH3 MKRN3 POLD3 FCRL4 SAMD3 SETX IL2RA RNF214 S1PR1 TTC31 CEACAM5 IFT70A MEX3A PPP1R17 ASB3 HLTF IL1R2 OSBPL1A TRIM64C ENPEP IL15RA LONRF3 LAMP2 CASP2 APOBEC3A TTC17 TOMM70 ABTB2 BRPF1 TTC5 TRIM75 POTEJ NCR1 FBXL19 SAMD14 MCAM RSPRY1 KEL TOMM34 PEX2 ITGB3 TRIM25 APOBEC3B FKBP15 CD63 MEX3B CD209 DTX2 TTC14 B3GAT1 TTC27 GRM7 ANKFN1 TRIM29 SH3RF3 VPS54 CSRNP3 IFT88 PCIF1 MARCHF11 TRIM7 F11R RFPL4B LIFR SAMD15 PCGF2 TRAF5 RNF207 ASB17 NFKBIB TCF19 PREX2 IL13RA1 CLEC4D DIDO1 APOBEC3D MKRN2 RAG1 PPP1R14A TRIM37 ZNRF3 CREBBP TRIM47 DTX4 RNF167 OCLN LRP1 KANK4 NFKBIZ TLR2 ANKRD18B TNFRSF1A CD93 EBI3 SPATA2 RBCK1 CASP9 PPP1R13B IGF1R PPP1R3C CNKSR3 PHACTR4 MME ZNRF4 ICAM2 ARHGDIB CCR9 BCOR ANKRD10 KDM5C TNFRSF13B SHANK1 WBP11 HMSD BFAR SCML2 PDCD1LG2 CXXC1 TRIM21 RNF180 GP9 CD163 MOV10 SLC1A5 BBS2 SMARCA4 PHF10 TRIM11 LAMP1 EPHA6 NFKBIA EIF2AK2 BCL3 PPP1R26 RNF44 CEACAM6 HAVCR1 ITGA5 NASP TRPV5 AGAP9 ANKRD39 ANKRD45 GP1BB DLG3 APOBEC3C NOTCH1 POTEB2 NPHP3 RBBP6 KDM5D RHCE HCFC1 ZFYVE16 SFMBT1 RNF4 ZDHHC13 AKAP11 KANK1 CEP192 CFAP418 ATAD2B TRIM56 LILRA1 CNKSR1 KAT2A ANKS1B WDR81 ASB14 KLC2 CD74 SMARCA2 ANKRD2 PHF23 SAMD12 KANK3 PVR ARK2C OSTF1 PKMYT1 MS4A1 SSR1 CD44 IL13RA2 TRIM24 THBD PPP1R9B PHF11 IFT172 ANKRD11 MTHFD1 TRIM50 NEURL1B CD38 PHF5A PPP1R14B ANKRD1 RNF223 CCR6 ZMYND8 TRIM49B SAMD5 PDGFRB

Column: 42003_2023_4841_MOESM7_ESM.xlsx-Gene_Family-Approved_symbol
Caption: or in HSP + TCR vs TCR + TCR (FDR < 5%, Supplementary Data **4**)  Supplementary Data 4
Genes (1452): TLR1 TTC33 RIMBP2 TRIM43 TRIM50 SLC12A2 AKAP1 ADAM8 ANKRD16 TRIM68 TOR3A PPP1R14B SFMBT2 NFKBIZ ANKRD13A MCAM TRAPPC12 CTLA4 CD58 SLC44A1 STAU1 TRIM77 PPP1R13B RNF220 LY9 LILRA2 LNX1 PLA2G6 BCOR RNF40 TNFRSF18 ESPNL BRD7 RNF2 RNF130 BMPR1A ASB9 CBLL1 KMT2A GPATCH2 DZIP3 RNF17 VPS54 RNF212 PLAUR TRIM51 ANKRD30B ANAPC11 TRAF2 STIM1 TRIM74 RNF112 RNF138 SHANK2 CD2 SLAMF1 KIR2DS5 RNF166 SEMA7A SIAH2 KIDINS220 CSRNP3 CDKN2C IL13RA1 RNF225 ASB17 DGKD AGAP3 RNF175 EPHA6 ANKFN1 TRIM49D2 ESPN KDM7A NCAM1 ACE ZNF419 PSG1 IL15RA ELFN2 APOBEC3A CFAP418 CCR9 PPP1R1A SAMD14 HMMR GIT2 SCAF11 ACBD6 FZD4 ICOSLG RNF8 RNF41 PCGF5 TTC24 TRIM40 RNF168 PPFIA2 APOBEC3D ACAP1 ANKLE1 BRCA1 ING4 RNF111 FGFR4 VDR LONRF1 BPTF TRPC4 DDHD2 NUDT12 SP100 CD22 ENG KIR2DS1 MEX3C ANKS6 KLC3 ITPR1 LNX2 SON KDM5D MKKS ASB1 PHF6 ANKRD34B RNF167 ZC3H7A ANKMY1 CD84 CD40 NCR3 ARAP2 ANKRD53 TRIM55 PEX5L PDGFRA ANKS1A RNF150 TNFSF14 GRM1 CXCR4 ASB18 RNF170 PDCD1LG2 IL2RG FCRL3 TRIM49B NFKBIE CLIP3 PLXNC1 ANKRD30A RGPD3 CD3G RNF11 PI16 RNF207 MPL TRIM63 POTEJ CD1B FEM1B TOPORS FASLG PPP1R3E KIR2DL1 TRIM75 TTC39A BBS9 CDH2 MRC2 RNF19A FANK1 ASH1L NOC2L RNF182 EPHA1 TRAIP CASP2 PTK2B ITGAX CD1C IL17RA LILRB4 RNF44 TTC39C SDCCAG8 KLC4 SYVN1 ITGB2 CHD3 TTC29 MYLIP ANKRD40 BCL2A1 RNF43 KIF24 PPFIA4 PHF2 PML SLFN5 RGPD6 CNKSR1 RNF32 TTC23 OPN3 BRD9 TRIM5 EPHB2 ZCCHC14 EPHA4 HSPB6 LILRA1 SPOCD1 USP9Y KAT2A PEX5 AGAP9 RAG1 MLLT6 ENTPD1 GLS2 TRIM28 LMTK3 SLFN11 RNF217 PCIF1 MARF1 SAMD8 STUB1 TTC36 AGAP5 TRPC4AP PDZRN3 FUT3 RGPD2 TRIML1 RNFT2 ITGA5 NECTIN1 BCAM CCR4 PI4K2B LY75 POTEM ITGAV SH3RF3 HMSD SARM1 CSF2RA UGT2B17 TRIM69 SETX ANKS1B CD28 NEURL1B NOTCH2 ANKIB1 ERAP1 LAMP1 SELP TRIM54 DGKI KIR3DL2 CCR7 CTR9 VPS41 PROCR TRIM66 ITGA4 ATP1B3 KLRC1 POTEE GPSM1 RNF6 CENPM BRWD3 ACAP2 FKBP15 TRIM41 NONO TNFRSF4 RGPD5 L3MBTL1 KIR2DL3 PPID TANC1 TNFRSF8 IGHMBP2 KANK4 CDC25C CFAP46 ANKRD1 KDM5C CTTNBP2 KLRC2 PPP5C CDH1 RNF113B CGRRF1 FANCL MYO16 UHRF1 PHF1 ELFN1 ITGAL CD96 TTC8 SIAH1 CD40LG HECTD1 TYMP TP53BP2 KNL1 SIRPG CNOT10 FCGR3A TRIM31 CD47 IGF1R IFITM2 MPHOSPH10 PPP1R9A SH3TC1 NUP133 DNAJC3 UNKL CDC27 CCR2 BIRC3 CD5 EPHA3 TRA2B MOV10 TRIM49C ANKRD55 RNF144A PPP1R3F PDCD11 CD248 RNF186 TNFRSF13B HCFC1 POTEC CLEC9A LAIR2 PTGFRN GABPB2 RNF180 YLPM1 DNAI7 HLTF FKBP8 CD1D TNFSF13B AMFR ANKRD20A1 KDM6A TMSB4Y CREBBP PVR KIR2DS4 SLAMF6 NFKBID RNF187 GLS TNFSF13 BAZ1B TNFRSF10C RNF148 POTEF CCR3 TMTC4 TRIM38 ATAD2B TRIM43B TMEM225 SHANK1 ICOS IFIT3 PPP1R13L ANKRD36C AKAP9 ANKRD24 RNF7 APOBEC3F PPP1R3B ANKRD2 HEATR1 KIR2DS2 NFKB2 ACKR1 IL13RA2 CD3E TRIM65 MID2 POTEG CD276 PPP1R2 BRPF1 AQR PHF14 JAM2 BANK1 PPP1R26 LILRA3 IGLL1 NHLRC1 TRIM48 KANK2 BST1 CRTAM TRIM26 RNASEL PPP1R35 MIB1 SPZ1 IL18RAP FIS1 SLFN14 TRIM32 TNS1 L1CAM RBCK1 OSBPL1A ASAP1 RNF215 LILRA5 CD24 TRIM72 SH3TC2 ANKRD63 TRIM14 TTC7B ANKRD35 PHACTR3 PPP1R10 NFKBIA TTC21B BRAP SH3RF2 CD180 SIGLEC6 TNFRSF9 RESF1 ITGAM ASH2L CDC23 PJA2 ANKEF1 STIP1 SP110 MTHFD1 CCR8 IL2RB HELZ2 LRSAM1 AIRE ZFYVE16 TRIM6 GP1BB SASH1 ANKRD46 ANKRD12 TONSL SELE SRP72 MEX3D DIDO1 SGMS1 MID1 TRPV2 GRM7 PPP1R15B BMPR1B NAA16 LILRB2 PCGF1 SHANK3 COP1 CD80 TNFRSF1A SEMA4D TRIM8 PHACTR4 ANKS4B PREX2 ANKRD34A KANK3 ARAP1 KDM5A TFRC TTC28 ITGAE ASB7 CHCHD6 SACS TTC27 SELPLG CD247 RFFL BBS1 WDSUB1 ARHGDIB ICAM2 PPP1R17 OCLN APOBEC3C TTC14 PKN3 KDM2A CNBP AGAP2 TRANK1 RNF181 DCST1 RNFT1 ANKRD61 CXXC1 PHF23 EMC2 PPP1R7 TRPV3 AHCYL1 MKRN2 HYDIN ANKRD39 KIT FCRL4 APC CNKSR2 BRD8 RNF224 SDC1 SAMD13 CD82 PYGO1 MCM7 BCL2L2 PTPRC RC3H1 ANK3 SFPQ IFITM5 ANKRD13C ITPR3 PHF7 TNFSF8 TRAF3 RNF13 NCR1 CSMD1 MGRN1 TNKS2 ASB16 SGTB TRIM71 ELL RB1CC1 TSKS ANKK1 TRIM11 TLR4 FBXL19 THBD ANKHD1 TRIM64C BRPF3 SIRPA SLC9A1 RFXANK RNF126 CXCR1 CASKIN1 ART4 EPHB6 MRC1 ASB10 CD53 LILRA4 SSR1 BCL2 NFKBIB CENPE ARAP3 TTC16 EBI3 APOBEC3A_B TRIM25 NGFR NFXL1 RGPD8 EPHA8 NOTCH4 TNFRSF12A ARHGAP45 RNF133 ZGRF1 ILK TRPV5 INVS UPF1 ASB11 EP300 PLCL1 AURKA SLC7A14 SH3RF1 CFAP70 NRP1 SPATA2 TRPV1 RPGRIP1L ANKRD18A PPP1R16B FCRL2 MUL1 NT5E CECR2 L3MBTL3 RNF121 IL10RA SEC23IP CLEC4C PPP1R14D ANKRD7 FCGR2B RNF38 TAF1 DPF3 CR1 HAVCR1 PDCD1 IGSF8 CNKSR3 TRIM10 NCR2 NEFL PTPRJ TRIM24 PPP1R3D ZNRF3 BCL2L1 BAZ2A CD14 PPFIBP2 TNFRSF11A TTC12 EHMT1 PYGO2 PPP1R11 LILRB5 NEK2 ALCAM PPP1R36 SAMD12 APOBEC3B TRIM42 TCF19 ITGB1 TRIM22 CD7 IL12RB1 TANC2 BBS4 DDX31 MR1 ODAD4 RNF185 TRIM13 CDC73 IFT70A IL5RA IL3RA OGT ANKRD22 ANPEP RNF4 SAXO4 ANKRD37 CD52 SMARCB1 RC3H2 ANKZF1 EPHA5 KAT6B WDPCP TRIM15 RNF39 AGAP4 MEFV ITGA1 SKIC3 TAF3 TLR3 ZMYND8 BCL3 TTC31 FARP1 PPP1R12C GYPB ASAP3 PCGF6 KLRK1 PHF3 AGAP6 IL9R FLT3 TRIM7 PHF21B ITGA3 MYCBP2 TTC1 L3MBTL4 RNF157 RNF223 ANKRD54 RSF1 RBM26 MTPN WBP11 MDM2 SCML4 IFT172 ANKRD28 CD300C SIGLEC5 CSRNP2 SOWAHD RNF214 ASB14 IFNGR1 ANKRD62 RNF145 ZNRF2 SAMD9L UACA BBS5 EPHB3 POTEB2 CLEC4D RNF10 TRIM47 CD44 TTC22 EPCAM ANKRD27 IFIT2 CD177 BFAR IL2RA FGFR3 ING1 CCDC8 NPHP3 SPRED1 OBI1 FCAMR RGPD1 ASB4 IL1R1 ZCCHC9 IFIT5 PPFIBP1 MEX3B CD109 ANKRD23 DPF1 RNF19B MOV10L1 NSMCE1 TTC6 PPFIA3 RFPL3 ANKRD13D RNF113A ING5 CSF2RB ING3 TRIM62 CD38 POTED ASAP2 MSR1 SAMD3 WDR81 KIR3DL1 CDCA2 GABPB1 ANKRD31 ANKRD11 SGTA TTC17 CNST TNFRSF13C CCR1 ANKS3 ZNRF1 FEM1C RNF151 TRAF4 NRARP SMARCA2 CLEC10A PARD3 ICAM3 ASB12 TRIM64B GRXCR1 LTN1 BBS7 USH1G ANKRD26 BBS10 PHF20L1 JADE2 BBS12 PHC2 PPP1R16A RTF1 PPP1R15A NSD1 TRIM2 ZSWIM2 SLAMF7 CDKN2D ICAM1 SFI1 LONRF2 TTC38 G2E3 RPL5 CD83 PDGFRB SHPRH ANKRD65 ANKRD49 RPS4Y1 SAMD4A CD79B PRNP TMTC3 WNK1 TRIM64 SAMD15 FCGR2C TRIM73 TRIM33 NEURL3 BCAT2 RNF103 ANKRD34C LIFR MPHOSPH8 TLR10 ANKRD18B LRP1 IFITM1 TNFRSF14 SLFN12L PHF24 LAIR1 AXIN1 SOWAHA ARK2C ANKRD42 ITGB4 ITGAD LAMP3 CD68 EVI2B ASB15 CD302 HACE1 APOBEC1 JADE1 KLRD1 PTGDR2 CDCP1 TRIM34 RANBP2 ANKRD44 PPP1R9B PROM1 KAT2B TSC2 RSPRY1 KAZN RNF227 TRIM60 APOBEC4 MS4A1 TMTC2 FKBP4 RNF216 LILRA6 CHD4 FCRL5 FCAR INSR ANKRD17 GEMIN4 RHAG NFX1 ANKRD66 TAF1L NCF2 CD74 RFPL2 ASB3 CBL RFPL4B ICAM4 CD79A ANKRD36B RAPSN CD2BP2 RFPL4A SAMD5 TLR2 CLIP4 KMT2D CCR5 EPHA2 TNFRSF21 BAZ2B TRPC5 FCER2 LEO1 HDAC6 TRIM59 ORC5 IFIT1 ST13 PPFIA1 ANKDD1B CXCR6 SRSF10 SNCAIP SYTL2 EPHB1 ITGA2B ASB8 KMT2E TOMM70 RNF24 SIRPB1 S1PR1 BMI1 APOBEC2 DPP4 PHC1 PHF5A IKZF1 GYPC NCOR1 F3 FCRL1 BTN3A1 TTC9 RLIM TRIP10 CD46 VCAM1 MIB2 SLC7A5 PCDH7 SLFN12 APOBEC3G CEP192 PEX10 NOTCH3 ABCB1 IL6R PBRM1 IFT27 KANK1 INTS12 WWC1 CLCN7 PRCP STIM2 CD81 IFT88 ATAD2 BBIP1 LZTFL1 TRIM39 PHF10 TNFRSF1B EPHA10 TRIM9 ZMYND11 KLRB1 ANKRD33 ZDHHC17 NEURL1 TRAF7 AKAP13 POLD3 ANKRD60 RNF152 TLR8 TRIM67 PJA1 SCML2 LEPR CD1E SAMD1 TRIM23 CD33 RNF34 SAMD9 ADAM17 KEL CD70 ANKAR RING1 ANKMY2 TTC9B SP140L CD37 CD59 CD6 CEACAM5 KAT6A AICDA BRD1 IL1R2 PHF13 GGT1 HMHB1 RNF149 PTK2 DLG3 SLC4A1 ANKRD33B RNF14 AGAP1 MAPT SASH3 ABTB3 CXCR2 OSTF1 UHRF2 CEACAM8 ASB2 SLFN13 PECAM1 SAMD7 RNF183 TRPA1 TRIM17 CD244 BARD1 PCDH11X URI1 BST2 KIR2DL5A CD27 TMTC1 TRIM49 KIR3DL3 ASB13 FKBP5 RYR1 BRWD1 CASKIN2 ALK BBS2 DTX3 ZDHHC13 KLC1 ADAM10 PPP1R14C ITGA2 GPANK1 TTC13 FAS BSG GPR12 PPP1R8 RIPK4 FUT4 PUM3 RFPL1 CBLB DDX3Y GPSM2 PPP1R37 CD9 SIGLEC9 SAMD4B SAMHD1 TEK ANKRD9 ANKRD29 FPGT-TNNI3K TSPAN7 IL18R1 CSF1R B3GAT1 RNF213 ASZ1 MAP1B ANKFY1 FCGR1A RHCE ABCG2 PSMD10 CD160 CHCHD3 CD55 RNF26 TRPV4 CCNB1IP1 RBBP6 SDC2 RNF128 VPREB1 ITGA6 GIT1 TRIM51G CR2 BTLA RAI14 CLEC12A CD19 RNF208 SFMBT1 PPP1R21 MST1R SIGLEC7 IL6ST TRIM37 THY1 MELTF MAP3K1 BICC1 TNFRSF10D SNX21 AKAP11 CAMSAP3 TTC4 TNFSF11 ENPP3 NOTCH1 NECTIN3 NSD3 TNKS TRIM16 TRIM21 DAPK1 LONRF3 TOMM34 TMEM132D IGF2R RGPD4 IL7R C5AR1 GP5 MSL2 TRIM52 DPF2 SIGLEC1 CD93 ANKRD50 RNF20 ANKDD1A TRIM4 MDM4 KMT2B POTEA SCMH1 DDR1 DNAJC7 PPP1R14A TREM1 UTY TNFRSF10B GP1BA ANKUB1 CASP9 SELL RRP1B DZANK1 CDC16 SLFNL1 TTC19 SPN FER DLG2 CD320 PKMYT1 ANK2 TTC34 PHF11 PHF12 BAZ1A GRM5 FGFR1 P2RX5 NECTIN2 KDM2B TNFSF10 IFITM10 MTF2 GP9 KDM5B KIF18A MLLT10 KDR TRIM44 KIR2DL2 F11R SLF1 CLEC7A DGKH FCGR2A ANKLE2 IL21R PPP1R3G DTX4 SMARCA4 SLC19A1 RNF122 CD207 CD101 FZD10 MKRN3 CXCR5 RAD18 WDTC1 FZD9 SAMSN1 ANKRD6 RNF222 CD274 EHMT2 FGFR2 DTX1 ACAP3 CEP290 ASB6 SLC1A5 EIF2AK2 TRIM27 KIR2DL4 PDZRN4 RNF123 IL10RB ENPEP DNAAF4 ABTB1 SOWAHC TTC5 SAMD10 MEX3A DPH1 CD300E MKS1 ANKRA2 POTEH TRAF6 POTEB MKRN1 TRIM56 CD3D JAG1 CMYA5 SPAG1 ANAPC7 CD4 LAMP2 CXCR3 CNOT4 CD36 CD8A PPP1R42 RNF144B RNF146 PHC3 ITGB3 CD1A RBX1 ART1 MNAT1 PEX2 BCORL1 RCHY1 NFKB1 TTC3 CD226 ANKRD52 MYO1D MUC1 BIRC2 RFPL4AL1 TLR6 TMEM132C CLPB SP140 TRAF5 ING2 CD300A CHFR ASB5 CEACAM3 SH3GLB1 CD69 CD48 CLEC4A SH2D4A MKI67 PHIP RNF115 NOM1 CD209 PPP1R12A TRIM58 ANK1 SKIC8 PAF1 EPHA7 PPP1R18 PPP1R3C CSF3R PCGF2 EIF2S2 CLEC4M IL4R ZNFX1 CBLC LMTK2 DTX2 GTF3C3 RNF141 VPS8 RNF169 RHD CCR6 FCGR3B CEACAM6 TRIM61 LAG3 TNFRSF10A PCGF3 ZNRF4 RNF125 ASPG IFIT1B TRIM29 MYO1G CHD5 CD8B TTC21A NSD2 RFWD3 GYPA LILRB3 HELZ POTEI TNFSF4 CBLL2 AURKB TTC39B TTC9C SCML1 CD200 CEACAM1 SLAMF8 VPS11 PHF8 JADE3 CD63 TTC7A CD163 RNF212B ZC3H7B XIAP CD151 CDH5 RNF114 CD99 TTC32 CD34 SWAP70 ADGRE5 LMTK1 CTSH DTX3L EPHB4 UBN1 KMT2C PPP1R1C TRPV6 FKBPL IBTK RNF31 ANKRD13B TRIM36 RNF135 ANKRD10 PPP1R27 IFITM3 RPAP3 PPP1R1B ARFGEF3 LILRB1 APOBEC3H KCNA6 PHF19 IFT56 INPPL1 KLC2 NASP TRIM35 KIFBP RNF139 CD164 ZFTRAF1 RNF5 PFKM PPP1R12B PHF21A TNFRSF17 TRIM45 FEM1A DNA2 TRIM49D1 ANKRD45 TRIM46 UBOX5 KRIT1 CD86 SAMD11 TLR9 TRIM3 CD72 ANKRD30BL SOWAHB RNF25 BIRC7 ANKRD36 ERBB2 ADGRE2 PHF20 PHRF1 ABTB2 MME KCNK10 PPP1R3A
